Gene lists read by software from the paper's tables and supplementary files (Rummagene). Names were converted to human gene symbols, whatever the organism studied; row order is not kept.

Genes (14): BBS9 C12orf57 C2 C3 C4A C5 C6 C7 C9 NUCLEOLIN PLAC8 POLR3H SUPT20H TBL1XR1
Column: 12864_2024_Article_11117.nxml-Table_1-Name

Paper: PMC11987217
